Paper: PMC9574913
Source: Rummagene, which extracts columns of genes from supplementary tables. Genes are given as human symbols even where the study used another organism, and not in the table's order.

Column: Table4.xlsx-Sheet1-Supplementary_Table_S13_Comparative_analysis_of_differential_gene_expression_between_CAFs_and_NFs_for_3_scRNA-seq_datasets
Caption: Click here for additional data file
Genes (412): ABCA6, ABCA8, ABCC9, ACAN, ACKR4, ACTG2, ADAM33, ADAMTS12, ADAMTS14, ADAMTS2, ADAMTS8, ADAMTSL2, ADAMTSL3, ADGRD1, ADH1B, ANGPT1, ANGPTL2, ANK2, ANO1, ANOS1, ANTXR1, AOC3, ARHGAP42, ARHGAP6, ARHGEF17, ARHGEF25, ARSI, ASPN, ATP1A2, ATP1B2, AVPR1A, BAMBI, BDKRB1, BGN, BICC1, BMP5, BMP8A, BNC2, BOC, C1QTNF2, C1QTNF7, C1S, C3orf70, C5orf46, CA12, CABP1, CACNA1C, CACNA1H, CACNA2D1, CACNA2D3, CASQ2, CBLN1, CCBE1, CCDC102B, CCDC8, CCL11, CCL19, CCL21, CCL8, CCN4, CCN5, CCR10, CD248, CDH11, CDH6, CDKL5, CDO1, CERCAM, CHRD, CILP, CLIP3, CLMP, CNN1, CNTN1, COL10A1, COL11A1, COL12A1, COL14A1, COL5A1, COL5A2, COL5A3, COL6A3, COL8A1, COL8A2, COLEC11, COLEC12, COMP, COPZ2, COX4I2, COXFA4L2, CPA4, CPXM1, CRABP2, CREB3L1, CRYAB, CSPG4, CSRNP3, CST1, CST2, CTSK, CXCL5, CXCL6, CYGB, CYP7B1, DAAM2, DACT1, DACT3, DCLK1, DDR2, DES, DIO2, DMD, DNM1, DPT, DZIP1, EBF2, ECM1, ECM2, ECRG4, EDNRA, EFEMP1, EFEMP2, EFHD1, EGFL6, EGFLAM, ELN, EMILIN1, ENPEP, EPDR1, EPHA3, EPYC, F10, FAM110B, FAM13C, FAM162B, FAM20A, FAP, FBLN1, FBXO17, FGF7, FHL5, FIBIN, FLRT2, FMO1, FMO3, FMOD, FNDC1, FOXF1, FOXF2, FOXS1, FRZB, FST, GALNT15, GALNT5, GAS1, GDF10, GFPT2, GJA4, GJC1, GLI1, GLI3, GLIS2, GLT8D2, GPAT2, GPC3, GPC6, GPR176, GPR20, GREM1, GRIA3, GSTM5, GUCY1A2, GXYLT2, HAND2, HAS1, HAS2, HEPH, HEY2, HEYL, HIGD1B, HOXB5, HOXC9, HRC, HS3ST3A1, HSD11B1, HSD17B6, HSPA12A, HSPB2, HSPB6, HSPB7, HTR1F, HTRA3, ID4, IGDCC4, IL11, IL17B, IL24, IRAG1, ISLR, ITGA11, ITGA7, ITGA8, ITGBL1, KCNA5, KCNE4, KCNJ8, KCNK17, KIF26B, KLHL23, LAMA2, LDB3, LGI4, LIN7A, LINGO1, LMOD1, LOX, LOXL1, LPAR1, LPL, LRRC15, LRRC17, LRRC4C, LSAMP, LUM, LYPD1, LZTS1, MAMDC2, MAP3K7CL, MASP1, MATN3, MEGF10, MEIS3, MEOX2, MFAP2, MFAP4, MFAP5, MME, MMP11, MMP13, MMP23B, MMP3, MOCS1, MOXD1, MRGPRF, MSC, MSX2, MXRA5, MXRA8, MYH11, MYOCD, NCAM2, NCKAP5, NDN, NEGR1, NEXN, NFASC, NGF, NKD1, NKD2, NPTX2, NRIP2, NRXN2, NTF3, NTM, NTRK2, NTRK3, ODAD3, OGN, OLFM2, OLFML1, OMD, OR51E1, OSR1, PAMR1, PAPPA, PCDH18, PCDH7, PCDH9, PCOLCE, PCP4, PDE1A, PDE3A, PDE5A, PDE8B, PDGFC, PDGFRA, PDGFRB, PDGFRL, PDZRN3, PHYHD1, PI15, PI16, PLA2G2A, PLA2G5, PLAC9, PLCE1, PLEKHH2, PLN, PLPP4, PLPPR4, PODN, PODNL1, POPDC2, PRDM6, PRELP, PRICKLE1, PRICKLE2, PRKG1, PRR16, PRRX1, PRRX2, PTGDS, PTGER3, PTHLH, PTN, RAB23, RAB3B, RAB6B, RARB, RARRES2, RASGRP2, RASL12, RBPMS2, RCAN2, RCN3, REM1, RERG, RERGL, RGMA, RGS4, RGS5, ROBO2, ROR2, RUNX1T1, S1PR3, SBSN, SCARA3, SCARA5, SCARF2, SCG5, SCN3A, SCN4B, SCN7A, SEMA5A, SEMA5B, SEPTIN4, SERPINE2, SERPINI1, SFRP2, SFRP4, SGCA, SGCD, SGCE, SGIP1, SLC38A11, SLC7A2, SLIT2, SLIT3, SMOC2, SNED1, SNX31, SOD3, SPOCK1, SPON1, SRPX, SRPX2, SSC5D, ST6GALNAC5, STEAP2, STEAP4, STON1, STRA6, SULF1, SUSD2, SVEP1, SYDE1, SYNDIG1, SYNPO2, TBX15, TBX2, TBX5, TCEAL7, TCF21, TDO2, TENM3, TGFB3, THBS2, THBS4, TMEM108, TMEM119, TMEM158, TMEM47, TMEM74B, TMEM98, TNC, TNFSF11, TRIL, TRPC6, TSPAN11, TWIST1, TWIST2, UCHL1, VASN, VGLL3, VSTM4, WDR86, WFDC1, WNT2, WNT6, WT1, ZFHX4, ZNF469

Column: Table2.XLSX-Sheet1-Supplementary_Table_S2_414_genes_that_are_specifically_expressed_in_CAFs_at_least_in_one_type_of_tumor
Caption: Click here for additional data file
Genes (414): ABCA6, ABCA8, ABCC9, ACAN, ACKR4, ACTG2, ADAM33, ADAMTS12, ADAMTS14, ADAMTS2, ADAMTS8, ADAMTSL2, ADAMTSL3, ADGRD1, ADH1B, ANGPT1, ANGPTL2, ANK2, ANO1, ANOS1, ANTXR1, AOC3, ARHGAP42, ARHGAP6, ARHGEF17, ARHGEF25, ARSI, ASPN, ATP1A2, ATP1B2, AVPR1A, BAMBI, BDKRB1, BGN, BICC1, BMP5, BMP8A, BNC2, BOC, C1QTNF2, C1QTNF7, C1S, C3orf70, C5orf46, CA12, CABP1, CACNA1C, CACNA1H, CACNA2D1, CACNA2D3, CASQ2, CBLN1, CCBE1, CCDC102B, CCDC8, CCL11, CCL19, CCL21, CCL8, CCN4, CCN5, CCR10, CD248, CDH11, CDH6, CDKL5, CDO1, CERCAM, CHRD, CILP, CLIP3, CLMP, CNN1, CNTN1, COL10A1, COL11A1, COL12A1, COL14A1, COL5A1, COL5A2, COL5A3, COL6A3, COL8A1, COL8A2, COLEC11, COLEC12, COMP, COPZ2, COX4I2, COXFA4L2, CPA4, CPXM1, CRABP2, CREB3L1, CRYAB, CSPG4, CSRNP3, CST1, CST2, CTSK, CXCL5, CXCL6, CYGB, CYP7B1, DAAM2, DACT1, DACT3, DCLK1, DDR2, DES, DIO2, DMD, DNM1, DPT, DZIP1, EBF2, ECM1, ECM2, ECRG4, EDNRA, EFEMP1, EFEMP2, EFHD1, EGFL6, EGFLAM, ELN, EMILIN1, ENPEP, EPDR1, EPHA3, EPYC, F10, FAM110B, FAM13C, FAM162B, FAM20A, FAP, FBLN1, FBXO17, FGF7, FHL5, FIBIN, FLRT2, FMO1, FMO3, FMOD, FNDC1, FOXF1, FOXF2, FOXS1, FRZB, FST, GALNT15, GALNT5, GAS1, GDF10, GFPT2, GJA4, GJC1, GLI1, GLI3, GLIS2, GLT8D2, GPAT2, GPC3, GPC6, GPR176, GPR20, GREM1, GRIA3, GSTM5, GUCY1A1, GUCY1A2, GXYLT2, HAND2, HAS1, HAS2, HEPH, HEY2, HEYL, HIGD1B, HOXB5, HOXC9, HRC, HS3ST3A1, HSD11B1, HSD17B6, HSPA12A, HSPB2, HSPB6, HSPB7, HTR1F, HTRA3, ID4, IGDCC4, IL11, IL17B, IL24, IRAG1, ISLR, ITGA11, ITGA7, ITGA8, ITGBL1, KCNA5, KCNE4, KCNJ8, KCNK17, KIF26B, KLHL23, LAMA2, LDB3, LGI4, LIN7A, LINGO1, LMOD1, LOX, LOXL1, LPAR1, LPL, LRRC15, LRRC17, LRRC4C, LSAMP, LUM, LYPD1, LZTS1, MAMDC2, MAP3K7CL, MASP1, MATN3, MEGF10, MEIS3, MEOX2, MFAP2, MFAP4, MFAP5, MME, MMP11, MMP13, MMP23B, MMP3, MOCS1, MOXD1, MRGPRF, MSC, MSX2, MUSTN1, MXRA5, MXRA8, MYH11, MYOCD, NCAM2, NCKAP5, NDN, NEGR1, NEXN, NFASC, NGF, NKD1, NKD2, NPTX2, NRIP2, NRXN2, NTF3, NTM, NTRK2, NTRK3, ODAD3, OGN, OLFM2, OLFML1, OMD, OR51E1, OSR1, PAMR1, PAPPA, PCDH18, PCDH7, PCDH9, PCOLCE, PCP4, PDE1A, PDE3A, PDE5A, PDE8B, PDGFC, PDGFRA, PDGFRB, PDGFRL, PDZRN3, PHYHD1, PI15, PI16, PLA2G2A, PLA2G5, PLAC9, PLCE1, PLEKHH2, PLN, PLPP4, PLPPR4, PODN, PODNL1, POPDC2, PRDM6, PRELP, PRICKLE1, PRICKLE2, PRKG1, PRR16, PRRX1, PRRX2, PTGDS, PTGER3, PTHLH, PTN, RAB23, RAB3B, RAB6B, RARB, RARRES2, RASGRP2, RASL12, RBPMS2, RCAN2, RCN3, REM1, RERG, RERGL, RGMA, RGS4, RGS5, ROBO2, ROR2, RUNX1T1, S1PR3, SBSN, SCARA3, SCARA5, SCARF2, SCG5, SCN3A, SCN4B, SCN7A, SEMA5A, SEMA5B, SEPTIN4, SERPINE2, SERPINI1, SFRP2, SFRP4, SGCA, SGCD, SGCE, SGIP1, SLC38A11, SLC7A2, SLIT2, SLIT3, SMOC2, SNED1, SNX31, SOD3, SPOCK1, SPON1, SRPX, SRPX2, SSC5D, ST6GALNAC5, STEAP2, STEAP4, STON1, STRA6, SULF1, SUSD2, SVEP1, SYDE1, SYNDIG1, SYNPO2, TBX15, TBX2, TBX5, TCEAL7, TCF21, TDO2, TENM3, TGFB3, THBS2, THBS4, TMEM108, TMEM119, TMEM158, TMEM47, TMEM74B, TMEM98, TNC, TNFSF11, TRIL, TRPC6, TSPAN11, TWIST1, TWIST2, UCHL1, VASN, VGLL3, VSTM4, WDR86, WFDC1, WNT2, WNT6, WT1, ZFHX4, ZNF469

Column: Table1.XLSX-Supplementary_Table_S1-Supplementary_Table_S1_Information_on_tested_genes_primers_and_target_amplicon_for_RT-qPCR
Caption: Click here for additional data file
Genes (10): ASPN, CDH11, COL6A3, EMILIN1, FBLN2, GLO1, MFAP2, MFAP5, PDGFRA, PDGFRB

Column: Table3.XLSX-COADREAD-Supplementary_Table_S3_CAF-specific_genes_for_colorectal_adenocarcinoma_COADREAD
Caption: Click here for additional data file
Genes (177): ABCC9, ACAN, ACTG2, ADAMTS12, ADAMTS2, ANGPT1, ANOS1, ANTXR1, ARHGEF25, ARSI, ASPN, AVPR1A, BDKRB1, BOC, C1QTNF2, C5orf46, CCDC102B, CCDC8, CCL11, CCN4, CD248, CDH11, CDH6, CDKL5, CHRD, CLIP3, CNN1, COL10A1, COL11A1, COL14A1, COL8A1, COL8A2, COMP, COX4I2, CPXM1, CSPG4, CST1, CYGB, DAAM2, DACT1, DDR2, DES, DIO2, DPT, DZIP1, EBF2, ECM2, EDNRA, EFHD1, EGFL6, EGFLAM, ENPEP, EPYC, FAM162B, FBXO17, FGF7, FHL5, FIBIN, FNDC1, FOXS1, FST, GAS1, GLI3, GPAT2, GPC6, GPR176, GREM1, GUCY1A2, GXYLT2, HAS1, HEY2, HEYL, HIGD1B, HS3ST3A1, HSD11B1, HSD17B6, HSPA12A, HSPB2, HSPB6, IGDCC4, IL11, IL17B, IRAG1, ISLR, ITGA11, ITGBL1, KCNJ8, KIF26B, LAMA2, LIN7A, LMOD1, LRRC15, LSAMP, LYPD1, LZTS1, MATN3, MEIS3, MFAP4, MFAP5, MME, MMP3, MOXD1, MRGPRF, NEXN, NTM, ODAD3, OLFM2, OLFML1, PAMR1, PAPPA, PCDH18, PCDH7, PDE1A, PDGFC, PDGFRB, PDGFRL, PHYHD1, PLEKHH2, PLN, PLPP4, PODN, POPDC2, PRELP, PRICKLE2, PRR16, PRRX1, PRRX2, PTHLH, PTN, RAB6B, RARB, RASL12, RBPMS2, REM1, RERG, RGMA, S1PR3, SCARA3, SCARF2, SEMA5B, SEPTIN4, SFRP2, SFRP4, SGCA, SGCD, SLIT2, SLIT3, SSC5D, ST6GALNAC5, STEAP4, STON1, STRA6, SUSD2, SYDE1, SYNDIG1, SYNPO2, TBX2, TCEAL7, TCF21, TDO2, TENM3, THBS2, TMEM119, TNC, TNFSF11, TRIL, TRPC6, TSPAN11, TWIST1, TWIST2, UCHL1, VGLL3, VSTM4, WDR86, WNT2, ZFHX4, ZNF469

Column: Table3.XLSX-BRCA-Supplementary_Table_S4_CAF-specific_genes_for_breast_cancer_BRCA
Caption: Click here for additional data file
Genes (26): CCN5, CILP, COL10A1, COMP, EGFL6, FIBIN, FNDC1, GPC6, HEYL, HTRA3, IRAG1, LRRC15, LRRC17, MRGPRF, OGN, OMD, PLN, PODN, SEPTIN4, SFRP4, SPOCK1, SRPX2, THBS2, TWIST2, WFDC1, ZFHX4

Column: Table3.XLSX-LUAD-Supplementary_Table_S5_CAF-specific_genes_for_lung_adenocarcinoma_LUAD
Caption: Click here for additional data file
Genes (122): ABCA6, ACTG2, ADAMTS12, ADAMTS2, ADAMTS8, ADAMTSL2, ADH1B, ANGPT1, ANK2, ASPN, BMP5, BOC, C1QTNF2, C1QTNF7, CACNA1C, CCBE1, CCDC8, CCN5, CD248, CDO1, CILP, CNN1, COL10A1, COL14A1, COL5A1, COX4I2, COXFA4L2, CPXM1, CYP7B1, DDR2, DES, DPT, ECM2, ECRG4, EDNRA, EFHD1, EGFL6, EPHA3, F10, FAM162B, FAP, FIBIN, FMO1, FMOD, FOXF2, FOXS1, FRZB, GAS1, GDF10, GLI3, GPC6, GSTM5, GXYLT2, HAS2, HEPH, HIGD1B, HOXB5, HSD11B1, HSPB2, HSPB6, HSPB7, HTRA3, IRAG1, ISLR, ITGA8, ITGBL1, KCNJ8, LAMA2, LMOD1, LRRC17, MAMDC2, MEOX2, MOXD1, MRGPRF, MXRA5, MYH11, MYOCD, NCAM2, NEGR1, NFASC, NTRK3, OLFML1, OMD, OSR1, PAPPA, PDGFRA, PDGFRB, PDZRN3, PLA2G2A, PLA2G5, PLN, PODN, PRDM6, PRICKLE1, PRKG1, PRRX1, RASL12, RERG, ROBO2, ROR2, SCARA5, SCARF2, SCN7A, SFRP4, SGCA, SGCD, SLIT2, SLIT3, SMOC2, SSC5D, SVEP1, SYNPO2, TBX2, TBX5, TCEAL7, TCF21, THBS2, TMEM119, TWIST2, VGLL3, WFDC1, WNT2

Column: Table3.XLSX-CHOL-Supplementary_Table_S6_CAF-specific_genes_for_intrahepatic_cholangiocarcinoma_CHOL
Caption: Click here for additional data file
Genes (113): ACTG2, ADAM33, ADAMTS12, ARSI, ASPN, ATP1A2, BDKRB1, C1QTNF2, C3orf70, CA12, CABP1, CACNA1H, CACNA2D1, CASQ2, CBLN1, CCBE1, CCDC8, CCN4, CILP, CNN1, COL12A1, COL14A1, COX4I2, CPA4, CPXM1, CST2, CYGB, DACT3, DCLK1, DES, DPT, EBF2, EDNRA, EGFL6, EPHA3, FAM162B, FNDC1, FOXF1, FOXS1, FRZB, GFPT2, GPC3, GPR20, GXYLT2, HAND2, HAS2, HEYL, HIGD1B, HRC, HSPB2, HTRA3, IRAG1, KCNA5, KCNE4, KCNK17, LAMA2, LDB3, LGI4, LMOD1, LRRC17, LRRC4C, LZTS1, MMP11, MRGPRF, MUSTN1, MYOCD, NFASC, NGF, NRIP2, NTF3, OGN, OLFML1, OR51E1, OSR1, PAMR1, PAPPA, PDE1A, PDE3A, PDGFRL, PLN, PODN, PRKG1, PRR16, PRRX1, PTGER3, RASL12, REM1, RERGL, RGS4, ROR2, SBSN, SCARF2, SCG5, SCN3A, SEMA5B, SFRP2, SFRP4, SGCA, SGCD, SLIT2, SLIT3, SSC5D, STON1, SUSD2, TBX2, TCEAL7, TCF21, THBS2, TMEM74B, TRPC6, TWIST1, WFDC1, WT1

Column: Table3.XLSX-SCC-Supplementary_Table_S7_CAF-specific_genes_for_squamous_cell_carcinoma_SCC
Caption: Click here for additional data file
Genes (76): ADAMTS12, ADAMTS14, ADAMTS2, ANGPT1, AVPR1A, CABP1, CCL11, CCN4, CDH6, CLMP, COL10A1, COL11A1, COL8A1, CPXM1, CREB3L1, CSRNP3, CXCL6, EFHD1, EGFL6, EGFLAM, ENPEP, FMO1, FNDC1, FOXS1, GALNT15, GALNT5, GRIA3, GUCY1A2, HEPH, HEY2, HEYL, HIGD1B, HTR1F, IGDCC4, IL11, IRAG1, KCNJ8, KIF26B, LAMA2, LGI4, LIN7A, LMOD1, LRRC15, LRRC17, MASP1, MEGF10, MMP11, MSX2, NKD1, PDE3A, PDE8B, PI15, PODNL1, PRKG1, PRR16, RAB3B, RASL12, REM1, RERG, RGS4, S1PR3, SCG5, SLC7A2, SMOC2, SRPX2, SULF1, SUSD2, TBX15, TCEAL7, TDO2, TENM3, TMEM119, TMEM74B, TWIST2, WFDC1, WNT2

Column: Table3.XLSX-PRAD-Supplementary_Table_S8_CAF-specific_genes_for_prostate_adenocarcinoma_PRAD
Caption: Click here for additional data file
Genes (91): ABCA6, ABCA8, ACTG2, ASPN, ATP1B2, AVPR1A, CCDC102B, CD248, CDH11, CDH6, CNN1, COL14A1, COL5A1, COL8A1, CSPG4, DACT3, DCLK1, DIO2, DPT, ECM1, ECM2, EDNRA, EFHD1, EGFLAM, EMILIN1, EPHA3, F10, FAM162B, FIBIN, FLRT2, FOXS1, GAS1, GPC3, GPR20, HEYL, HRC, HSD11B1, HSPB6, HTRA3, IRAG1, ISLR, KCNJ8, LAMA2, LDB3, LGI4, LMOD1, LPAR1, LRRC17, LUM, LZTS1, MFAP2, MFAP4, MFAP5, MMP23B, MOXD1, MXRA5, NEGR1, NEXN, NRIP2, NTRK2, NTRK3, OMD, PAMR1, PCDH18, PCDH9, PCP4, PDE1A, PDGFRA, PDGFRL, PI16, PLN, PODN, PRICKLE1, PRKG1, PRRX1, RASL12, RBPMS2, RCN3, RERG, RERGL, SCN7A, SFRP2, SFRP4, SGCA, SLIT2, SLIT3, SVEP1, TCF21, THBS2, TMEM119, ZFHX4

Column: Table3.XLSX-HNSC-Supplementary_Table_S9_CAF-specific_genes_for_head_and_neck_squamous_cell_carcinoma_HNSC
Caption: Click here for additional data file
Genes (138): ABCC9, ACAN, ACKR4, ADAMTS12, ADAMTS2, ANGPT1, AOC3, ARHGAP42, ARHGAP6, ASPN, AVPR1A, BAMBI, BICC1, BNC2, C1QTNF2, C3orf70, CACNA2D3, CCL11, CCL8, CCN4, CCR10, CD248, CDH11, CDH6, CNN1, COL10A1, COL11A1, COL14A1, COL5A3, COX4I2, CPXM1, CREB3L1, CXCL5, CYGB, DAAM2, DIO2, DPT, EBF2, ECM2, EDNRA, EFHD1, EGFL6, EGFLAM, ENPEP, EPDR1, FAM110B, FAM20A, FGF7, FIBIN, FMO3, FMOD, FNDC1, FOXF1, FOXS1, FRZB, GJA4, GREM1, GUCY1A2, HAS2, HEY2, HEYL, HIGD1B, HSPB2, IL24, IRAG1, ISLR, ITGA7, KCNE4, KCNJ8, LGI4, LINGO1, LMOD1, LPL, LRRC15, LRRC17, LSAMP, LYPD1, LZTS1, MASP1, MFAP4, MME, MMP11, MOCS1, MRGPRF, MYH11, NCKAP5, NKD2, NPTX2, NTM, OLFML1, OMD, PAMR1, PAPPA, PCDH18, PDE3A, PDGFRA, PDGFRB, PDGFRL, PDZRN3, PI15, PLN, PLPP4, PLPPR4, PRELP, PRR16, RASL12, RCAN2, REM1, RERG, RGS4, RGS5, RUNX1T1, SCG5, SEMA5A, SEPTIN4, SFRP2, SFRP4, SLC38A11, SLC7A2, SMOC2, SOD3, SPON1, SULF1, SUSD2, TBX2, TCEAL7, TDO2, TMEM119, TMEM158, TMEM47, TRPC6, TWIST2, VGLL3, VSTM4, WFDC1, WNT2, WNT6, ZNF469

Column: Table3.XLSX-PAAD-Supplementary_Table_S10_CAF-specific_genes_for_pancreatic_adenocarcinoma_PAAD
Caption: Click here for additional data file
Genes (30): ABCA8, ACTG2, BOC, CNTN1, DIO2, EGFL6, FHL5, GAS1, GPC6, GSTM5, GXYLT2, HAND2, ITGA11, LAMA2, LMOD1, MRGPRF, NEGR1, NTM, OGN, OMD, PCDH18, PCDH9, PDZRN3, PLN, SCARF2, SGCD, SLIT2, SVEP1, TCF21, ZFHX4

Column: Table3.XLSX-GINET-Supplementary_Table_S11_CAF-specific_genes_for_head_and_gastrointestinal_neuroendocrine_cancer_GI-NET
Caption: Click here for additional data file
Genes (106): ABCA8, ADAMTSL3, ADGRD1, ADH1B, ANGPT1, ANGPTL2, ANO1, AOC3, ARHGEF17, ARHGEF25, ATP1A2, AVPR1A, BGN, BICC1, BMP8A, C1S, CCL19, CCL21, CDH11, CERCAM, CLMP, CNN1, COL10A1, COL12A1, COL5A1, COL5A2, COL5A3, COL6A3, COL8A1, COLEC11, COPZ2, CRABP2, CRYAB, CTSK, DAAM2, DIO2, DPT, ECM2, EDNRA, EFEMP1, EFHD1, EPHA3, FAM13C, FAM162B, FBLN1, FHL5, FIBIN, GJC1, GLI1, GLT8D2, GPC6, GSTM5, HOXC9, HRC, HSPB2, HSPB6, HTRA3, IRAG1, ISLR, KCNE4, KCNJ8, LMOD1, LOXL1, LZTS1, MAP3K7CL, MOXD1, MSC, MUSTN1, MXRA5, NGF, NRXN2, OLFML1, OMD, PCDH7, PCDH9, PDE8B, PDGFRA, PDGFRB, PLEKHH2, PODN, PTGDS, PTHLH, RAB23, RASGRP2, RASL12, REM1, RERG, S1PR3, SCN4B, SCN7A, SEMA5B, SERPINE2, SFRP2, SFRP4, SGCE, SGIP1, SLIT2, SNX31, SOD3, SRPX, SRPX2, SVEP1, TCF21, THBS4, VASN, ZFHX4

Column: Table3.XLSX-LSCC-Supplementary_Table_S12_CAF-specific_genes_for_laryngeal_squamous_cell_carcinoma_LSCC
Caption: Click here for additional data file
Genes (149): ABCC9, ADAMTS12, ADAMTS14, ADAMTS2, ANGPT1, AOC3, ARHGAP42, ARHGEF17, ASPN, AVPR1A, BICC1, CACNA1H, CCDC102B, CCN4, CD248, CDH11, CDH6, CHRD, COL10A1, COL11A1, COL14A1, COL5A3, COL8A1, COLEC12, COX4I2, CPXM1, CREB3L1, CST1, DAAM2, DIO2, DMD, DNM1, DPT, ECM2, EDNRA, EFEMP2, EFHD1, EGFL6, EGFLAM, ELN, EMILIN1, ENPEP, FAM162B, FMO3, FMOD, FNDC1, FOXF1, FOXS1, FRZB, GAS1, GLIS2, GLT8D2, GPC6, GUCY1A1, GUCY1A2, GUCY1B1, GXYLT2, HAS2, HEY2, HEYL, HIGD1B, HTRA3, ID4, IRAG1, ITGA7, ITGBL1, KCNE4, KCNJ8, KIRREL1, KLHL23, LAMA2, LGI4, LINGO1, LMOD1, LOX, LPAR1, LRRC15, LRRC17, LSAMP, LYPD1, LZTS1, MAP3K7CL, MFAP4, MFAP5, MME, MMP13, MMP3, MOCS1, MXRA8, MYH11, NDN, NFASC, NKD2, NTM, OLFML1, OMD, OR51E1, PAMR1, PAPPA, PCDH18, PCOLCE, PDE1A, PDE3A, PDE5A, PDGFRL, PI15, PLAC9, PLCE1, PLN, PLPPR4, PODN, PRELP, PRKG1, PRRX1, RARRES2, RCN3, S1PR3, SEMA5A, SEPTIN4, SERPINI1, SFRP2, SFRP4, SGCE, SGIP1, SLC38A11, SLC7A2, SLIT3, SMOC2, SNED1, SOD3, SPON1, STEAP2, STRA6, SYDE1, SYNPO2, TBX2, TDO2, TGFB3, TMEM108, TMEM119, TMEM74B, TMEM98, TRPC6, TWIST1, TWIST2, VGLL3, VSTM4, WFDC1, WNT2
